Paper: PMC3644409
Gene lists read by software from the paper's tables and supplementary files (Rummagene). Names were converted to human gene symbols, whatever the organism studied; row order is not kept.

Column: 109_2012_969_MOESM1_ESM.docx-0-Gene_Protein
Caption: CMV were detected in DNA from fresh and formalin-fixed paraffin-embedded (FFPE) kidney tissues. Table S**1**  (DOCX 106 KB)
Genes (84): AGER AGTR1 AKR1B1 ARRB1 BCL10 BGN C2 C3 C5 CAT CCL2 CEBPB COL1A1 DEFB1 EDN1 EGR1 FN1 FOS GNAQ GPX3 GSS HLA-A HLA-DPA1 HLA-DQA1 HLA-E HMGB1 HMOX1 ICAM1 IFNAR2 IFNGR2 IL10 IL13RA2 IL18 IL18R1 IL1RN IL4 IL6 INSR IRAK4 IRF3 JUN LEAP2 LTF MSRA MYD88 NFAT5 NOD1 NOS3 NOX4 NQO1 NR3C1 PDGFRA PIAS1 PIGR PIN1 PLCB1 PRKCA PRKCB PRKCE PRKCQ PTEN PTK2B SELE SIGIRR SOCS1 SOD2 SORD SPP1 TAP1 TAP2 TAPBP TGFB1 TGFBR1 THBS1 TLR2 TLR3 TLR4 TLR7 TOLLIP TRAF6 TSLP TXNRD1 UBA1 VEGFA
